Gene lists read by software from the paper's tables and supplementary files (Rummagene). Names were converted to human gene symbols, whatever the organism studied; row order is not kept.

Genes (7): ATP5PF, F2, F3, F5, F7, F8, F9
Column: main.nxml--Formulation
Caption: burst, and type 3 had only 0.6-fold as much release in the second burst (**Table 4**)  Percent of total IPV release measured during the first and second burstsType 1F1F2F3F4F5F6F7F8F9

Paper: PMC4925381
